Paper: PMC5998860
Gene lists read by software from the paper's tables and supplementary files (Rummagene). Names were converted to human gene symbols, whatever the organism studied; row order is not kept.

Column: AJC-19-360.nxml--Gene_SNP_allele
Genes (18): LEPR, ADIPOR1, VLDLR, LEP, PON3, APOE, AOPEP, ANGPTL4, PLPP3, SCARB1, MLXIPL, PRKAG1, APOA5, PCSK9, ADIPOQ, CETP, PON2, ANGPTL3
